Paper: PMC8835737
Gene lists read by software from the paper's tables and supplementary files (Rummagene). Names were converted to human gene symbols, whatever the organism studied; row order is not kept.

Column: ijms-23-01598.nxml--Gene
Caption: IRF6, IL19, FGF16, TGFA, CTGF, CCL28, MMP15, BPIFA1, NTF4, PDGFC, CXCR3, GMNN and SMAD1 (**Table 2**)  Identification of growth factors, cytokines and mediators downregulated by pKAL through antibody arrayIRF6IL19FGF16TGFACTGFCCL28MMP15BPIFA1NTF4PDGFCCXCR3GMNNSMAD1
Genes (13): FGF16 MMP15 NTF4 GMNN SMAD1 PDGFC CXCR3 IL19 CCN2 TGFA BPIFA1 CCL28 IRF6
